Paper: PMC7099657
Gene lists read by software from the paper's tables and supplementary files (Rummagene). Names were converted to human gene symbols, whatever the organism studied; row order is not kept.

Column: Table_4.xlsx-Sheet1-Supplementary_Table_S4_Phenotypic_file_of_ingredients_and_targets; Table_3.xlsx-Sheet1-ADORA1; Table_3.xlsx-Sheet2-Unnamed_1
Caption: data with Excel format file can be seen in the Supplementary Tables 3 and **4**  Click here for additional data file
Genes (72): ADAM17, ADORA1, ADORA2A, ADRB2, ADRB3, AKT1, ANPEP, AOC3, C1S, CD58, CEACAM5, CMA1, CPT1B, CRYBB1, CTPS1, DPP4, ENOX2, ENPP1, EPS8L2, ESRRA, F2RL1, GCG, GLO1, GLP1R, GSK3B, HIF1AN, HK1, HNF4A, HRH3, HSD11B2, ICAM1, IGF1R, IKBKB, INSR, IRAK4, ITGA4, ITGA5, ITGB1, KCNJ1, KCNJ11, KIT, LTA4H, MAPK14, MAPK9, MIF, MMP7, MMP8, NOS3, NPY2R, ODC1, PARP1, PDPK1, PIK3CA, PLA2G1B, PLA2G4A, PLD1, PNP, PPARD, PRKCB, PTGFR, PTGFRN, PTGIR, PTGS1, PTGS2, PTPRU, PYGL, SERPINE1, STS, SYK, TEK, TNF, TNFRSF1A

Column: DataSheet_1.docx-1-Target_protein
Caption: flattened plane. L. chinensis is 1 of the 50 fundamental herbs used in TCM (**Supplementary Figure 3**)  Click here for additional data file
Genes (77): ADAM17, ADORA1, ADORA2A, ADRB2, ADRB3, AKT1, ALOX5, ANPEP, AOC3, C1S, CCL2, CD58, CEACAM5, CMA1, CPT1B, CRYBB1, CTPS1, DPP4, ENOX2, ENPP1, EPS8L2, ESRRA, F2RL1, FAS, GCG, GLO1, GLP1R, GSK3B, HIF1AN, HK1, HNF4A, HRH3, HSD11B2, ICAM1, IGF1R, IKBKB, INSR, IRAK4, ITGA4, ITGA5, ITGB1, KCNJ1, KCNJ11, KIT, LTA4H, MAPK14, MAPK9, MGAM, MIF, MMP7, MMP8, NOS3, NPY2R, ODC1, PARP1, PDPK1, PGR, PIK3CA, PLA2G1B, PLA2G4A, PLD1, PNP, PPARD, PRKCB, PTGFR, PTGFRN, PTGIR, PTGS1, PTGS2, PTPRU, PYGL, SERPINE1, STS, SYK, TEK, TNF, TNFRSF1A
